Paper: PMC8957810
Source: Rummagene, which extracts columns of genes from supplementary tables. Genes are given as human symbols even where the study used another organism, and not in the table's order.

Column: Table_2.docx-0-Gene_Name
Caption: Click here for additional data file
Genes (26): CD247, CD48, FASLG, FCER1G, FYN, GZMB, HCST, ICAM2, ITGAL, ITGB2, LAT, LCK, LCP2, MAP2K1, MAPK3, NFATC2, PIK3CD, PLCG2, PRF1, PRKCB, PTK2B, PTPN6, SH2D1A, SH2D1B, TYROBP, ZAP70
